Paper: PMC12336106
Source: Rummagene, which extracts columns of genes from supplementary tables. Genes are given as human symbols even where the study used another organism, and not in the table's order.

Column: 12672_2025_3158_MOESM1_ESM.xlsx-SWISSPROT-TAREGT-PREDICTION-Common_name
Genes (90): CTSB, OXTR, ABCC1, ALPL, CTSC, MAOB, MET, CHEK1, PTGS1, PDE10A, ESR2, CCR8, CYP11B1, CCR5, CNR1, MMP13, PPARG, TERT, PIM3, CTSL, CTSK, CCR1, JAK1, IDO1, MMP1, GRM5, HTR2B, TRPA1, FAAH, CSNK2A1, MYLK, TXN, DRD4, CCR4, STAT3, CEL, PRKCA, HTR2A, PIM1, LIMK1, JAK2, P2RY1, RAPGEF4, ALDH2, CYP11B2, NQO1, MMP8, MPO, PDE6D, PTPN1, CHRM3, CA12, GRIA4, BCL2A1, HASPIN, S1PR1, MGLL, MIF, AR, HTR2C, TOP2A, MMP3, SLC6A3, DRD3, ACHE, CTSS, AURKA, HRH2, HSD11B2, BCHE, DRD2, ADAM17, CYP19A1, PTGS2, SRD5A1, CA2, TAAR1, NQO2, EPHX2, P2RX7, PLA2G6, PIM2, TBXAS1, CHUK, PTAFR, CA9, MAOA, KDR, PIP4K2C, HSD11B1

Column: 12672_2025_3158_MOESM1_ESM.xlsx-Common_Genes-Gene_stable_ID; 12672_2025_3158_MOESM1_ESM.xlsx-Common_Genes-Gene_Symbol
Genes (100): PPARG, ESR2, CCNE2, JAK1, GABRA5, CHUK, KDR, ABCC1, PSENEN, CCR4, SLC6A3, CTSK, OXTR, CYP11B2, P2RY1, BCL2A1, PRKCA, CA2, CTSB, STAT3, CCND1, ALDH2, CCR1, MAOA, TAAR1, ALPL, PIP4K2C, CEL, CA9, PDE10A, GABRA3, NQO2, PSEN1, PTGS2, MET, TNNI3, HSD11B2, CDK2, LIMK1, CYP11B1, S1PR1, CCR5, CTSS, CTSC, FAAH, SRD5A1, CA12, PTGS1, TRPA1, CHRM3, MPO, DRD4, MMP3, BCHE, CYP19A1, ADAM17, HTR2A, CHEK1, EPHX2, MMP13, GABRA2, GRIN2B, CTSL, NCSTN, CNR1, PSEN2, TBXAS1, IDO1, CDK4, P2RX7, GRIN2A, TNNT2, DRD3, AR, JAK2, AURKA, GRIA4, PLA2G6, ACHE, PTAFR, TOP2A, HSD11B1, CSNK2A1, MMP1, TERT, HTR2C, PTPN1, GRM5, GRIN1, HRH2, MAOB, MYLK, GABRG2, PIM2, MMP8, DRD2, PIM1, MGLL, CCNE1, TXN

Column: 12672_2025_3158_MOESM1_ESM.xlsx-Unique_Gene_LC-MS-Common_name
Genes (8): HASPIN, CCR8, HTR2B, MIF, PIM3, PDE6D, NQO1, RAPGEF4

Column: 12672_2025_3158_MOESM6_ESM.xlsx-Sheet1-Gene
Genes (30): CCNE1, PPARG, AR, HTR2C, GABRA2, CDK4, JAK2, GRIN2A, PSEN1, CNR1, MMP1, SLC6A3, GRIN1, MMP3, MET, MAOB, ACHE, PTGS2, KDR, GRM5, STAT3, CYP19A1, MAOA, CCND1, DRD2, GRIN2B, GABRG2, CDK2, HTR2A, PRKCA
